Gene lists read by software from the paper's tables and supplementary files (Rummagene). Names were converted to human gene symbols, whatever the organism studied; row order is not kept.

Genes (6): KLRK1, CD33, TNFRSF17, CD7, CD22, CD19
Column: fimmu-13-803995.nxml--Target
Caption: with NK cell adoptive therapy or antibodies that elicit antibody-dependent cell cytotoxicity (ADCC) ( **Table 1**)  CAR-NK-cell therapy for hematological malignacies registered in clinicaltrials.govCD19CD19/CD22CD22CD33NKG2DBCMACD7

Paper: PMC9046543
